Gene lists read by software from the paper's tables and supplementary files (Rummagene). Names were converted to human gene symbols, whatever the organism studied; row order is not kept.

Genes (22): MYADM, PTAFR, CKAP5, BUB1, PBRM1, PLS3, EIF1AX, NELL1, COL22A1, SKIL, TDP1, PLS1, MTMR12, TNFRSF18, IFT56, NEMF, CERK, PIK3AP1, ADAM19, MYH6, ALDH8A1, DPY19L2
Column: v1.xml-Table_1-PrimaryAdenocarcinoma

Genes (30): KCNJ3, TCF12, LY75, MAPKAPK2, TMPRSS2, IL27RA, CDH10, GTF3C3, TET2, G3BP2, UIMC1, CTSD, DPP10, FOXG1, CFAP221, DHX38, PLD1, LCT, CYP4F11, HELZ2, SYCP1, ACAP2, SETD1A, ITGB6, FUT3, XRN2, SIN3A, UGGT1, KIF9, ARAP3
Column: v1.xml-Table_1-CommonMetastatic

Genes (9): TMEM143, ZNF334, SLC12A5, TMEM255B, LAMA3, C6, COL19A1, ABCA12, POLR2B
Column: v1.xml-Table_1-LateMetastatic

Paper: PMC3745530
